Gene lists read by software from the paper's tables and supplementary files (Rummagene). Names were converted to human gene symbols, whatever the organism studied; row order is not kept.

Genes (10): AKT1 EGFR ERBB2 JAK1 PIK3CA PIK3CB PIK3CD PIK3R1 PTPN11 SRC
Column: ca9-88-717.nxml-Table_2-Targets

Paper: PMC12637154
